Paper: PMC11880918
Gene lists read by software from the paper's tables and supplementary files (Rummagene). Names were converted to human gene symbols, whatever the organism studied; row order is not kept.

Column: CAM4-14-e70740-s001.xlsx-Table_S1-Table-S1_DEGs_in_TCGA-COAD
Genes (2377): A2M, A4GALT, AASS, ABCA1, ABCA3, ABCA4, ABCA6, ABCA8, ABCA9, ABCB4, ABCC9, ABI3BP, ABL2, ABLIM3, ACAN, ACKR1, ACKR3, ACSS3, ACTA2, ACTC1, ACTG2, ACTN1, ACTR2, ADA2, ADAM12, ADAM19, ADAM23, ADAM33, ADAMTS1, ADAMTS10, ADAMTS12, ADAMTS14, ADAMTS16, ADAMTS18, ADAMTS2, ADAMTS3, ADAMTS4, ADAMTS5, ADAMTS6, ADAMTS7, ADAMTS8, ADAMTS9, ADAMTSL1, ADAMTSL2, ADAMTSL3, ADARB1, ADCY1, ADCY2, ADCY5, ADCYAP1, ADCYAP1R1, ADD2, ADGRA2, ADGRB3, ADGRD1, ADGRE2, ADGRF5, ADGRL2, ADGRL3, ADGRL4, ADIPOQ, ADORA1, ADPRH, AEBP1, AFAP1, AFAP1L1, AFF1, AFF3, AGPAT4, AGTR1, AHCTF1, AHDC1, AHNAK, AHNAK2, AIDA, AIF1, AJAP1, AK4, AK5, AKAP12, AKAP13, AKAP6, AKAP9, AKT3, ALDH1A3, ALDH1L2, ALG10B, ALKAL1, ALMS1, ALOX15B, ALPK2, ALPK3, ALPL, AMIGO2, AMOTL1, AMOTL2, AMPH, AMZ1, ANAPC1, ANGPT1, ANGPT2, ANGPTL1, ANGPTL2, ANGPTL4, ANK2, ANKRD12, ANKRD26, ANKRD31, ANKRD33B, ANKRD35, ANKRD36B, ANKRD50, ANKRD6, ANKRD65, ANO1, ANOS1, ANP32E, ANTXR1, ANXA1, ANXA6, AOC3, AOX1, AP3B2, APBA2, APBB1, APCDD1L, APELA, APLF, APLN, APLNR, APLP1, APOBEC3A, APOD, APOLD1, AQP1, AQP9, AR, ARHGAP10, ARHGAP20, ARHGAP21, ARHGAP23, ARHGAP24, ARHGAP25, ARHGAP28, ARHGAP29, ARHGAP30, ARHGAP31, ARHGAP4, ARHGAP42, ARHGAP5, ARHGAP6, ARHGEF15, ARHGEF17, ARHGEF25, ARHGEF35, ARHGEF40, ARHGEF6, ARID3A, ARID4A, ARID4B, ARK2C, ARL10, ARL13B, ARL4C, ARL4D, ARL9, ARMC9, ARMCX1, ARMCX2, ARMCX4, ARNT2, ARSI, ARSJ, ART4, ASAP1, ASH1L, ASPA, ASPM, ASPN, ASXL2, ATAD2, ATAD2B, ATP10A, ATP11C, ATP1A2, ATP1B2, ATP2B4, ATP8A2, ATP8B2, ATP8B4, ATRN, ATRNL1, ATRX, AVPR1A, AVPR2, AXL, B3GALNT1, B4GALNT1, BACH2, BAG2, BAHCC1, BANK1, BASP1, BAZ1A, BBX, BCAM, BCAN, BCAT1, BCHE, BCL6B, BCL9L, BCORL1, BDP1, BEND5, BEND6, BEX4, BGN, BHLHE22, BHMT2, BICC1, BLTP1, BMP1, BMP6, BMPR1B, BMPR2, BNC2, BOC, BOD1L1, BRSK1, BRSK2, BRWD3, BSN, BTK, C14orf132, C16orf89, C1D, C1QTNF1, C1QTNF2, C1QTNF6, C1QTNF7, C1R, C1S, C1orf162, C1orf54, C22orf23, C3, C3AR1, C3orf18, C3orf80, C4A, C4B, C5AR1, C5orf46, C7, C8orf48, CA11, CACHD1, CACNA1E, CACNA1H, CACNA2D1, CACNB4, CADM1, CADM3, CADM4, CALB2, CALCRL, CALD1, CALHM2, CAMK1D, CAMK1G, CAMSAP2, CAND2, CAP2, CAPN6, CARD11, CASKIN2, CASP8AP2, CASQ2, CAV1, CAV2, CAVIN1, CAVIN2, CBS, CBX1, CBX2, CBX6, CC2D2A, CCAR1, CCBE1, CCDC102A, CCDC102B, CCDC136, CCDC18, CCDC184, CCDC186, CCDC188, CCDC3, CCDC69, CCDC8, CCDC80, CCDC81, CCDC88A, CCDC89, CCIN, CCL18, CCL19, CCL2, CCL21, CCL7, CCP110, CCR1, CCR5, CCR7, CCR8, CD109, CD163, CD180, CD22, CD248, CD2AP, CD300E, CD300LB, CD34, CD36, CD4, CD84, CD86, CD93, CD99L2, CDH11, CDH13, CDH19, CDH2, CDH5, CDH6, CDIP1, CDK14, CDKL5, CDKN2B, CDO1, CDON, CENPE, CENPF, CEP112, CEP126, CEP15, CEP162, CEP170, CEP19, CEP290, CEP295, CEP350, CEP85L, CERCAM, CERS4, CES1, CFAP126, CFH, CFL2, CGNL1, CH25H, CHD3, CHD6, CHD7, CHD9, CHGB, CHL1, CHML, CHN1, CHORDC1, CHRD, CHRDL1, CHRDL2, CHRM2, CHRNA1, CHRNA3, CHST1, CHST10, CHST11, CHST15, CHST3, CHSY1, CHSY3, CIC, CILP, CILP2, CIRSR, CLDN11, CLEC14A, CLEC1A, CLEC2B, CLEC3B, CLEC4E, CLEC5A, CLEC7A, CLIC2, CLIC4, CLIC6, CLIP1, CLIP3, CLIP4, CLMP, CLSTN2, CLU, CMKLR1, CMKLR2, CMTM3, CMYA5, CNGA3, CNIH3, CNN1, CNNM1, CNOT12, CNPY4, CNR1, CNRIP1, CNTLN, CNTN1, CNTN4, CNTNAP1, CNTNAP3, CNTNAP3B, CNTRL, COBLL1, COL10A1, COL11A1, COL12A1, COL13A1, COL14A1, COL15A1, COL16A1, COL18A1, COL1A1, COL1A2, COL21A1, COL22A1, COL23A1, COL24A1, COL27A1, COL3A1, COL4A1, COL4A2, COL4A4, COL4A5, COL5A1, COL5A2, COL5A3, COL6A1, COL6A2, COL6A3, COL7A1, COL8A1, COL8A2, COLEC12, COMP, COPZ2, CORIN, CORO2B, COX7A1, CP, CPA3, CPAMD8, CPE, CPEB1, CPEB4, CPED1, CPNE8, CPQ, CPT1C, CPXM1, CPXM2, CR1, CR2, CRABP2, CREB5, CREBRF, CRIM1, CRIP2, CRISPLD1, CRISPLD2, CRMP1, CRTAC1, CRYAB, CRYBG3, CSDC2, CSF1, CSF1R, CSF2RB, CSF3R, CSGALNACT1, CSGALNACT2, CSMD2, CSPG4, CSRNP3, CST4, CTAGE8, CTF1, CTHRC1, CTIF, CTNNA3, CTSF, CTSG, CTSK, CTSO, CUBN, CWC22, CWC27, CX3CL1, CXCL12, CXCR4, CYBB, CYBRD1, CYGB, CYP1B1, CYP26B1, CYP27C1, CYP46A1, CYP7B1, CYS1, CYSLTR1, CYTH3, CYTL1, CYYR1, DAAM1, DAAM2, DACT1, DACT2, DACT3, DBN1, DCHS1, DCHS2, DCLK1, DCLK2, DCLK3, DCN, DCSTAMP, DDAH2, DDIT4L, DDR2, DENND1C, DENND2C, DENND5A, DES, DGKI, DHFR2, DHH, DIO2, DIP2C, DIRAS1, DIXDC1, DKK1, DKK2, DKK3, DLC1, DLG2, DLG4, DLX5, DMD, DNAAF10, DNAAF9, DNAJB4, DNAJB5, DNAJC12, DNAJC2, DNAJC6, DNALI1, DNM3, DOC2B, DOCK10, DOCK11, DOCK2, DOCK4, DOCK8, DOK2, DOK5, DOK6, DPP6, DPT, DPY19L2, DPYD, DPYSL3, DPYSL4, DRC11, DRD1, DSC3, DSE, DSEL, DST, DSTYK, DTNA, DTX3, DUSP1, DUSP26, DYNC1I1, DYNC2H1, DYNLT5, DYSF, DZIP1, DZIP1L, EBF1, EBF2, EBF3, EBF4, EBLN2, ECE1, ECEL1, ECM2, EDA2R, EDARADD, EDIL3, EDN1, EDNRA, EDNRB, EEA1, EFEMP1, EFEMP2, EFHD1, EFNB3, EFR3B, EFS, EGFL6, EGFL7, EGFLAM, EGR1, EGR2, EGR3, EHD2, EHD3, EIF3A, EIF3C, EIF3CL, EIF4G3, EIF4H, EIF5B, ELAVL4, ELFN1, ELK3, ELMO1, ELN, ELOVL2, ELOVL4, EMB, EMCN, EMILIN1, EML1, ENAH, ENG, ENOX1, ENPEP, ENPP2, ENTREP2, EP300, EPAS1, EPB41L3, EPHA3, EPHA4, EPHA7, EPHB1, EPYC, ERC1, EREG, ERG, ERICH5, ESAM, ESF1, ESM1, ESPNL, ESR1, ETS1, ETV1, EVA1A, EVC, EVC2, EVL, EXOC5, EXTL1, EYA2, EYA4, F10, F13A1, F2R, F2RL2, F2RL3, F5, FABP4, FADS1, FAM107A, FAM110B, FAM110D, FAM124A, FAM124B, FAM133B, FAM13C, FAM161A, FAM163A, FAM167B, FAM168A, FAM171B, FAM180A, FAM184A, FAM20A, FAM20C, FAM3C, FAM43B, FAM91A1, FAP, FAT3, FAT4, FAXC, FBLN1, FBLN2, FBLN5, FBLN7, FBN1, FBN2, FBXL7, FBXO17, FBXO27, FBXO32, FCGR1A, FCGR2A, FCGR3A, FCN1, FERMT2, FES, FEZ1, FGD1, FGD5, FGF1, FGF10, FGF12, FGF2, FGF5, FGF7, FGFR1, FGR, FHL1, FHL3, FHL5, FHOD3, FIBIN, FIGN, FILIP1, FILIP1L, FKBP10, FKBP14, FKBP7, FLI1, FLNA, FLNC, FLRT2, FLT1, FLT4, FMN1, FMN2, FMNL3, FMO2, FMO3, FMOD, FN1, FNBP1, FNDC1, FNDC4, FOLH1, FOSB, FOXC2, FOXF1, FOXL1, FOXN3, FOXO3, FOXP2, FOXS1, FPR1, FPR3, FRAS1, FREM1, FREM2, FRG1, FRMD4A, FRMD6, FRY, FRZB, FST, FSTL1, FSTL3, FXYD6, FYB1, FYCO1, FYN, FZD10, FZD4, G0S2, GAB3, GABPA, GABRD, GADD45B, GALNT13, GALNT14, GALNT15, GALNT16, GALNT17, GALNT18, GAP43, GAPT, GAS1, GAS7, GBGT1, GBP1, GBP5, GDF6, GDF7, GDNF, GEM, GFAP, GFPT2, GFRA1, GGT5, GHR, GIMAP4, GIMAP6, GIMAP7, GIMAP8, GIPC3, GJA1, GJA4, GJA5, GJC1, GLI1, GLI2, GLI3, GLIS1, GLIS2, GLIS3, GLP2R, GLRB, GLT8D2, GNAI1, GNAO1, GNB4, GNG10, GNG11, GNG2, GNG4, GOLGA4, GOLGA8N, GON4L, GPC6, GPIHBP1, GPM6A, GPM6B, GPNMB, GPR137C, GPR155, GPR161, GPR162, GPR173, GPR176, GPR183, GPR20, GPR4, GPR68, GPR84, GPRASP1, GPRASP2, GPRC5B, GPSM1, GPX7, GPX8, GRAP, GREB1, GREM1, GREM2, GRID1, GRIK2, GRIK3, GRIK5, GRIP1, GRK5, GRP, GSPT2, GSTM5, GSTT2B, GTF2IRD2B, GUCY1A2, GULP1, GXYLT2, GYPC, HACD4, HAND1, HAND2, HAS1, HAS2, HAUS6, HCAR1, HCK, HCLS1, HDAC9, HDGFL3, HDX, HECTD2, HECW1, HECW2, HEG1, HELZ2, HERC1, HERC2, HERC5, HEY1, HEY2, HEYL, HGF, HHEX, HHIPL1, HIF1A, HIF3A, HIP1, HIPK2, HIVEP2, HK3, HLA-DOA, HLA-DQA1, HLA-DQA2, HLTF, HMCN1, HMGB1, HMGN5, HNRNPA1L2, HOOK3, HOPX, HOXC4, HOXD10, HOXD9, HRC, HRH2, HS3ST3A1, HS6ST1, HSD11B1, HSD17B14, HSD17B6, HSPA12B, HSPA2, HSPA6, HSPB7, HSPB8, HSPG2, HSPH1, HTATSF1, HTR1B, HTR2A, HTR2B, HTRA1, HTRA3, HUWE1, HYCC1, IBSP, ICAM1, ICE1, ICOSLG, ID4, IFFO1, IFFO2, IFI16, IFI27L2, IFI44, IFI44L, IFIT1, IFIT2, IGDCC4, IGF1, IGFBP3, IGFBP5, IGFBP6, IGFBPL1, IGFL4, IGLON5, IGSF10, IGSF21, IKBIP, IKBKG, IKZF2, IL10RA, IL18R1, IL1R1, IL21R, IL34, IL3RA, IL6ST, IL7R, INA, INHBA, INHBB, IQSEC3, IRAK3, IRS1, ISLR, ISLR2, ISM1, ITGA1, ITGA10, ITGA11, ITGA4, ITGA5, ITGA7, ITGA8, ITGA9, ITGAL, ITGAM, ITGAV, ITGAX, ITGB1, ITGB2, ITGB3, ITGBL1, ITIH5, ITM2A, ITPR1, ITPR2, ITPRIP, ITSN1, JAKMIP2, JAM2, JAM3, JAZF1, JCAD, JMJD1C, JMY, JPH2, JRKL, KANK2, KANK4, KAT6A, KATNAL1, KCNA5, KCNB1, KCND2, KCNE4, KCNF1, KCNH2, KCNIP3, KCNJ15, KCNJ5, KCNJ8, KCNK3, KCNMA1, KCNMB1, KCNN3, KCNQ3, KCNT2, KCTD12, KCTD15, KDM2A, KDR, KIAA1549L, KIAA1586, KIAA1755, KIDINS220, KIF14, KIF15, KIF17, KIF1A, KIF20B, KIF26A, KIF26B, KIF3C, KIF5A, KIF5C, KIFC3, KIRREL1, KIT, KL, KLF12, KLF7, KLF8, KLF9, KLHDC8A, KLHDC8B, KLHL29, KLHL3, KLHL30, KLHL38, KLHL4, KLHL5, KLHL6, KMT2A, KMT2C, KMT2D, KPNA5, KRABD3, KRT17, KTN1, L1CAM, L3MBTL3, LAIR1, LAMA2, LAMA4, LAMA5, LAMB1, LAMB2, LAMC1, LAMC3, LAMP3, LAMP5, LARP6, LARP7, LATS2, LAYN, LBH, LBP, LCA5, LCP1, LCP2, LDB2, LDB3, LDLRAD3, LDOC1, LEF1, LEPR, LGALS1, LGI2, LGI4, LGR5, LHFPL6, LHX6, LIFR, LILRA6, LILRB1, LILRB2, LILRB3, LILRB4, LIMCH1, LIMS1, LIMS2, LIN7A, LINGO1, LMCD1, LMO2, LMO3, LMOD1, LONRF2, LOX, LOXHD1, LOXL2, LOXL4, LPAR4, LPL, LRCH2, LRFN5, LRIF1, LRP1, LRP12, LRRC15, LRRC17, LRRC2, LRRC25, LRRC26, LRRC32, LRRC37A, LRRC37A2, LRRC4C, LRRC55, LRRC8C, LRRCC1, LRRK2, LRRN1, LRRN2, LRRN3, LRRN4CL, LSAMP, LSM12, LSP1, LTBP1, LTBP2, LTF, LUM, LY6H, LY86, LY96, LYNX1, LYVE1, LZTS1, MAB21L2, MACF1, MAF, MAFB, MAGEE1, MAGEH1, MAGEL2, MAMDC2, MAMLD1, MAN1C1, MAOB, MAP10, MAP1A, MAP1B, MAP1LC3B2, MAP2, MAP3K20, MAP3K3, MAP4K4, MAP4K5, MAP6, MAP7D3, MAP9, MAPK11, MAPK8IP1, MAPKBP1, MAPT, MARCKS, MARCO, MARK1, MASP1, MAST4, MATN2, MATN3, MCC, MCHR1, MCTP1, MDFIC, MDGA1, MDN1, MED1, MED13L, MEDAG, MEF2C, MEGF8, MEIS1, MEIS2, MEIS3, MEOX1, MEOX2, MERTK, METTL24, MEX3A, MEX3B, MFAP2, MFAP3L, MFAP4, MFAP5, MFGE8, MGA, MGP, MIB1, MICAL3, MICU3, MID2, MIF, MINDY2, MIS18BP1, MITF, MKI67, MKX, MLC1, MLLT11, MME, MMP11, MMP13, MMP14, MMP16, MMP17, MMP19, MMP2, MMP7, MMP8, MMP9, MMRN1, MMRN2, MN1, MNDA, MNS1, MOB1B, MOXD1, MPDZ, MPEG1, MPHOSPH10, MPP2, MPPED2, MRAS, MRC1, MRC2, MRGPRF, MRO, MS4A14, MS4A2, MS4A4A, MS4A7, MSC, MSN, MSR1, MSRB3, MTBP, MTCL2, MTX3, MX2, MXRA5, MXRA7, MXRA8, MYCT1, MYEF2, MYH10, MYH11, MYH3, MYH9, MYL3, MYL9, MYLK, MYO5A, MYO9A, MYOCD, MYOF, MYOM1, MYOZ3, N4BP2, NACAD, NALCN, NALF1, NAP1L2, NAP1L3, NAV1, NAV3, NBEA, NBEAL1, NBPF10, NBPF12, NBPF14, NBPF26, NCAM1, NCAM2, NCF1, NCF2, NCKAP1L, NCKAP5, NCKAP5L, NCOA3, NDN, NDRG4, NDST1, NEB, NECAB1, NEDD4, NEFH, NEFL, NEFM, NEGR1, NEK1, NEMF, NES, NEXMIF, NEXN, NFAM1, NFASC, NFATC2, NFATC4, NFE2L1, NGF, NGFR, NHSL2, NID1, NID2, NIN, NINL, NIPAL4, NIPBL, NKAPL, NKX2-3, NKX3-2, NLGN2, NLGN3, NLGN4X, NLRP1, NLRP12, NLRP3, NMNAT2, NMUR1, NNMT, NOMO2, NOS1, NOTCH2, NOTCH3, NOTCH4, NOVA1, NOVA2, NOX4, NPIPB13, NPIPB15, NPR1, NPR3, NPTX1, NPTX2, NPTXR, NR2F1, NR3C1, NR4A3, NRCAM, NRIP2, NRK, NRP1, NRP2, NRROS, NRSN2, NRXN2, NRXN3, NSRP1, NTF3, NTM, NTN1, NTNG2, NTRK3, NUAK1, NUCLEOLIN, NUDT10, NUDT11, NXN, NXPH3, NYNRIN, OAS2, OBSL1, ODAD4, OGN, OIT3, OLFM1, OLFM2, OLFML1, OLFML2A, OLFML2B, OLFML3, OLR1, OMD, OPCML, OR51E2, ORAI2, OSBPL6, OSM, OSMR, OSR1, OXTR, P2RX7, P2RY14, P2RY8, P3H1, P3H3, P4HA3, PABPC4L, PABPC5, PAK3, PALLD, PALM, PALMD, PAMR1, PAPLN, PAPPA, PAPPA2, PARD3B, PBX1, PBX2, PBX3, PBXIP1, PCBP3, PCDH10, PCDH12, PCDH17, PCDH18, PCDH7, PCDH9, PCDHA10, PCDHB10, PCDHB12, PCDHB13, PCDHB15, PCDHB16, PCDHB2, PCDHB3, PCDHB4, PCDHB5, PCDHB6, PCDHB7, PCDHB8, PCDHGA12, PCDHGA2, PCDHGA3, PCDHGA4, PCDHGA5, PCDHGA6, PCDHGA9, PCDHGB2, PCDHGB5, PCDHGB6, PCDHGB7, PCDHGC3, PCLO, PCNX1, PCOLCE, PCOLCE2, PCP4L1, PCSK5, PCYT1B, PDCD1LG2, PDE10A, PDE1A, PDE1B, PDE2A, PDE3A, PDE5A, PDE7B, PDGFB, PDGFC, PDGFD, PDGFRA, PDGFRB, PDGFRL, PDK4, PDLIM3, PDPN, PDZD2, PDZD4, PDZK1, PDZRN3, PDZRN4, PEAK1, PEAR1, PECAM1, PEG10, PEG3, PENK, PER1, PFDN4, PGBD1, PGBD5, PGF, PGM2L1, PGM5, PGR, PHACTR3, PHF2, PHF3, PHIP, PHLDB2, PHYHD1, PHYHIP, PHYHIPL, PI15, PI16, PIANP, PIEZO2, PIK3C2A, PIK3CD, PIK3R5, PIKFYVE, PKD1, PKD2, PKHD1L1, PKIA, PKNOX2, PLA1A, PLA2G4C, PLA2G5, PLAG1, PLAT, PLAU, PLCB1, PLCL1, PLCXD3, PLEK, PLEKHA4, PLEKHG2, PLEKHH2, PLEKHM3, PLEKHO1, PLEKHO2, PLIN1, PLIN4, PLN, PLOD2, PLPP3, PLPP4, PLPP7, PLPPR2, PLPPR4, PLS3, PLSCR4, PLTP, PLVAP, PLXDC1, PLXDC2, PLXNA4, PLXNB3, PLXNC1, PLXND1, PMFBP1, PNMA2, PNMA6A, PNMA8A, PNMA8B, PODN, PODXL, POLR2A, POM121, POPDC1, POPDC2, POSTN, POU2F2, POU6F1, PPEF1, PPFIA2, PPIG, PPP1R12B, PPP1R14A, PPP1R15A, PPP1R16B, PPP1R18, PPP1R1A, PPP1R3C, PPP2R2B, PPP4R4, PRAM1, PRDM1, PRDM16, PRDM6, PRELP, PREX1, PREX2, PRG4, PRICKLE1, PRICKLE2, PRIMA1, PRKAA2, PRKACB, PRKCB, PRKD1, PRKDC, PRKG1, PRND, PRNP, PROS1, PROX1, PRPF38B, PRPH2, PRR16, PRR29, PRRC2A, PRRC2B, PRRC2C, PRRX1, PRRX2, PRSS23, PRSS35, PRTG, PRX, PSD, PSIP1, PTCH2, PTCHD1, PTGER3, PTGES, PTGFR, PTGIR, PTGIS, PTGS1, PTGS2, PTH1R, PTHLH, PTK7, PTMS, PTN, PTPN11, PTPN14, PTPN5, PTPRC, PTPRM, PTPRN, PTPRU, PTPRZ1, PWP2, PXDC1, PXDN, PXDNL, PYGM, PYGO1, QKI, RAB11FIP1, RAB11FIP2, RAB23, RAB30, RAB31, RAB34, RAB39A, RAB3C, RAB3IL1, RAB7B, RAB9B, RAI1, RAI14, RALGAPA1, RAMP2, RAMP3, RANBP2, RAPGEF4, RARB, RARRES2, RASA4B, RASGRP2, RASGRP3, RASIP1, RASL10B, RASL12, RASSF2, RASSF8, RASSF9, RB1CC1, RBBP6, RBM20, RBM24, RBM25, RBM41, RBM43, RBMS1, RBMS3, RBP7, RBPMS2, RCAN2, RCN3, RCSD1, RDX, RECK, RECQL, REEP2, REL, RELN, RENBP, RERG, RET, RFLNB, RFTN1, RFTN2, RFX8, RGL1, RGMA, RGN, RGPD8, RGS1, RGS16, RGS2, RGS4, RGS5, RGS7BP, RHOJ, RHOQ, RIC3, RIF1, RIMKLB, RIPOR2, RIPPLY3, RNASE2, RNF112, RNF144A, RNF150, RNF152, RNF180, RNF217, RNF40, ROBO1, ROBO2, ROBO4, ROCK1, ROR1, ROR2, RORA, RORB, RPL39, RPL6, RPS6KA2, RPS6KA6, RRBP1, RSF1, RSPO1, RSPO3, RTL5, RTL8B, RTN1, RTN4RL1, RUMY1, RUMY2, RUMY4, RUNX1T1, RUNX2, RUSC2, RXFP1, RYR2, S100A8, S1PR1, S1PR3, S1PR5, SACS, SALL2, SALL4, SAMD11, SAMD14, SAMD4A, SAMD9, SAMD9L, SAMSN1, SARDH, SASH1, SATB1, SBK1, SCAMP5, SCAPER, SCARA3, SCARF1, SCARF2, SCG2, SCN11A, SCN1B, SCN2B, SCN3B, SCN4B, SCN5A, SCN7A, SCN8A, SCN9A, SCPEP1, SCRN1, SCUBE2, SCUBE3, SDC2, SDC3, SDK1, SDK2, SECISBP2L, SEL1L, SELE, SELL, SELP, SEMA3A, SEMA3D, SEMA3E, SEMA3G, SEMA4C, SEMA5B, SEMA6B, SEMA7A, SENP7, SERF1B, SERINC1, SERPINA10, SERPINE1, SERPINF1, SERPING1, SERPINH1, SERPINI1, SERTAD4, SETBP1, SFMBT2, SFRP1, SFRP2, SFRP4, SGCA, SGCD, SGCE, SGIP1, SGO2, SH2D3C, SH3BP5, SH3PXD2A, SH3PXD2B, SH3RF3, SHANK1, SHANK2, SHANK3, SHC3, SHC4, SHE, SHISA3, SHISA4, SHISA6, SHROOM2, SHROOM4, SIGLEC1, SIGLEC7, SIGLEC9, SIRPA, SIRPB2, SIX1, SIX2, SIX4, SLA, SLAMF8, SLC11A1, SLC12A4, SLC16A2, SLC16A7, SLC1A3, SLC22A17, SLC24A2, SLC24A3, SLC2A12, SLC2A3, SLC2A6, SLC35F1, SLC38A11, SLC39A7, SLC41A1, SLC43A3, SLC45A1, SLC4A1AP, SLC4A3, SLC4A7, SLC6A1, SLC6A17, SLC6A4, SLC6A6, SLC7A2, SLC8A1, SLC9A9, SLCO2A1, SLCO3A1, SLFN11, SLFN12, SLFN5, SLIT2, SLIT3, SLITRK3, SLITRK4, SLK, SMARCA1, SMARCA2, SMC3, SMC4, SMC5, SMC6, SMG1, SMIM10, SMIM10L2A, SMIM10L2B, SMN2, SMO, SMOC2, SMTNL2, SNAI2, SNAP25, SNCA, SNCAIP, SNCG, SNED1, SNPH, SNX16, SNX29, SOBP, SOCS3, SORBS1, SORBS2, SORCS1, SORCS2, SOSTDC1, SOX11, SOX17, SOX2, SOX5, SOX7, SP4, SPARC, SPARCL1, SPART, SPEG, SPEN, SPHK1, SPOCK1, SPOCK2, SPON2, SPP1, SPRED3, SPSB1, SPSB4, SPTB, SRGAP2, SRGAP2B, SRGAP2C, SRGN, SRPX, SRRM3, SRXN1, SSB, SSC5D, SSPN, ST13, ST3GAL1, ST3GAL6, ST6GAL2, ST6GALNAC3, ST6GALNAC5, ST8SIA1, ST8SIA2, ST8SIA4, STAB1, STARD13, STARD8, STARD9, STC1, STC2, STEAP4, STK32B, STK33, STMN2, STMN3, STOM, STON1, STOX2, STRA6, STUM, SUGCT, SULF1, SULF2, SULT1C4, SUSD2, SUSD4, SUSD5, SUSD6, SUZ12, SV2A, SV2B, SVEP1, SVIL, SWAP70, SYCP2, SYDE1, SYDE2, SYN2, SYNC, SYNDIG1, SYNE1, SYNE3, SYNGAP1, SYNGR1, SYNM, SYNPO, SYNPO2, SYP, SYPL2, SYT11, SYT3, SYT4, TACC1, TACR1, TAF1, TAF3, TAGLN, TAL1, TANC2, TASL, TBC1D16, TBC1D2B, TBC1D9, TBCEL, TBKBP1, TBX18, TBX2, TBXA2R, TCAF1, TCEA1, TCEA2, TCEAL2, TCEAL3, TCEAL4, TCEAL7, TCEAL9, TCF15, TCF4, TCF7L1, TCOF1, TDO2, TDRD10, TDRP, TEAD1, TECTA, TEK, TEKTIP1, TENM2, TENM3, TENM4, TET1, TFAP2C, TFEC, TFPI, TGFB1I1, TGFB2, TGFB3, TGIF2, TGM2, THBD, THBS1, THBS2, THBS4, THEMIS2, THOC2, THRB, THSD1, THSD4, THSD7A, THSD7B, THY1, TIAM1, TIE1, TIMP2, TIMP3, TIPE3, TLL1, TLN1, TLR2, TLR6, TLR7, TM4SF18, TMCC2, TMEM100, TMEM108, TMEM119, TMEM130, TMEM132A, TMEM132E, TMEM150C, TMEM169, TMEM170B, TMEM178B, TMEM200A, TMEM200B, TMEM200C, TMEM204, TMEM233, TMEM25, TMEM255A, TMEM26, TMEM35A, TMEM45A, TMEM47, TMEM52B, TMEM59L, TMEM65, TMOD1, TMOD2, TMSB15A, TMTC1, TNC, TNFAIP3, TNFAIP6, TNFRSF19, TNFRSF8, TNFSF11, TNFSF13B, TNFSF4, TNFSF8, TNN, TNR, TNS1, TNS2, TNS3, TNXB, TOGARAM1, TOP1, TOP2B, TPBGL, TPM2, TPSB2, TPST1, TRABD2B, TRAM1L1, TRAM2, TREM1, TREM2, TRIB2, TRIL, TRIM23, TRIM56, TRIM6, TRIM61, TRIM9, TRIO, TRIP11, TRO, TRPC1, TRPC3, TRPC4, TRPC6, TRPS1, TRPV2, TRPV4, TRRAP, TSC22D3, TSHZ1, TSHZ2, TSHZ3, TSPAN11, TSPAN18, TSPAN2, TSPAN9, TSPYL5, TSR2, TTBK2, TTC28, TTLL7, TTYH2, TUB, TUBA1A, TUBB2B, TUBB6, TUSC3, TVP23B, TWIST1, TWIST2, TWSG1, TXLNB, TYW1B, U2SURP, UACA, UBE2E2, UBE2QL1, UBTD1, UCHL1, UFL1, UNC13A, UNC5B, UNC5C, UPF2, USHBP1, USP32, USP34, USP47, USP51, UST, UTRN, VANGL2, VASH1, VASH2, VASN, VAT1L, VAV2, VCAM1, VCAN, VCL, VEGFC, VGLL3, VIM, VIPR2, VLDLR, VSIG4, VSTM2L, VSTM4, VWCE, VWF, WAS, WASF3, WASHC1, WASHC2A, WASHC2C, WDFY4, WDR17, WFDC1, WIPF1, WIPF3, WNK1, WNT2, WNT5A, WNT9A, WNT9B, WSCD2, WTIP, WWC2, WWC3, WWTR1, XAF1, XG, XIRP1, XYLT1, YLPM1, YPEL4, ZBTB10, ZBTB16, ZBTB4, ZBTB41, ZBTB46, ZBTB47, ZC3H13, ZCCHC12, ZCCHC24, ZDBF2, ZDHHC15, ZEB1, ZEB2, ZFHX3, ZFHX4, ZFP28, ZFP36L1, ZFP92, ZFPM2, ZFTA, ZHX1, ZIK1, ZKSCAN7, ZMAT1, ZNF106, ZNF107, ZNF117, ZNF134, ZNF135, ZNF146, ZNF154, ZNF208, ZNF229, ZNF254, ZNF256, ZNF281, ZNF285, ZNF287, ZNF300, ZNF302, ZNF304, ZNF322, ZNF331, ZNF334, ZNF347, ZNF350, ZNF354C, ZNF365, ZNF366, ZNF385B, ZNF385D, ZNF415, ZNF418, ZNF423, ZNF43, ZNF439, ZNF454, ZNF469, ZNF471, ZNF486, ZNF512B, ZNF518B, ZNF521, ZNF528, ZNF529, ZNF530, ZNF532, ZNF548, ZNF549, ZNF550, ZNF567, ZNF568, ZNF569, ZNF570, ZNF578, ZNF594, ZNF606, ZNF609, ZNF610, ZNF615, ZNF618, ZNF626, ZNF629, ZNF638, ZNF646, ZNF66, ZNF660, ZNF662, ZNF665, ZNF667, ZNF677, ZNF682, ZNF727, ZNF737, ZNF772, ZNF790, ZNF793, ZNF829, ZNF85, ZNF853, ZNF879, ZNG1B, ZSCAN12, ZSCAN18, ZSWIM4
